Source: Rummagene, which extracts columns of genes from supplementary tables. Genes are given as human symbols even where the study used another organism, and not in the table's order.

Genes (1743): SLC17A9, UXS1, ZDHHC23, CLPB, BTG2, CYSLTR2, TXNDC5, ADAMTS12, PKIB, ANKZF1, ACTN4, CCDC149, PIK3C2B, SOD1, TANGO2, C2CD2, MTURN, UGCG, TIMP1, ACSF3, LHFPL6, ID2, RAMP2, NFASC, CDC42BPA, CSRP1, NPC2, MTFR2, XKR6, HSPB1, STAP1, SERPINI1, HSPB6, RBM12B, LGMN, PLEKHG5, MME, FAM20C, PSD3, CASP1, SUSD1, FYB1, CCSER1, NEXN, LPCAT3, CATSPERG, LRRIQ3, MED12L, BNIP3L, TXNDC11, SIGIRR, ZBP1, PEAR1, BIN1, TOX, MFHAS1, INPP4A, ITGA2, MDK, SLC9A1, ABHD15, FHL3, TIPIN, SURF4, ARID3A, DHRS11, GNB5, ZDHHC4, ARHGEF26, MARCHF8, PRDX2, CYBB, IL2RB, PPP1R14B, MATCAP2, NDC1, ARHGAP21, HDLBP, CCDC50, TCF4, SASH1, ATF7IP2, ERN1, DNAAF9, PHACTR1, GNE, TRAF4, UBN2, LRMDA, WLS, ALG12, IQCE, CD300LB, NFATC2, UBE2O, AMZ2, UQCC5, APPL2, SYNE2, CD247, MCOLN2, KCNA3, ATG16L1, FPGT, CREB3L2, RRP1B, TBC1D4, ARID5A, ADAMTS6, PGLS, ZNF318, PDE7B, SYT14, KLF9, ENOSF1, CYSLTR1, ADAM17, KNSTRN, RFTN1, CTBP2, DCLK1, PEAK1, DHRS9, SLC38A12, MSI2, H2AC6, EXTL3, BCL11A, TTC7A, ALDH2, SMPD2, BCAT1, CLN8, SLC38A1, CYB561A3, CD200R1, TPD52, COQ8A, STAT5A, KSR1, RARA, SMIM5, MRPL44, TMSB10, ITPK1, LIMK1, SPIB, RUBCN, PIK3CB, PM20D2, SLC2A11, ANPEP, SMARCAD1, PWWP2B, TIPE2, MRC2, TBC1D2B, PIM1, RBM47, DNM2, CD58, AFF1, GNA15, DOK6, MXI1, ABCC1, BLM, SLC8B1, FBXO17, ADCY9, TPM1, KIF1B, LGALS3, PRKX, EPS8L2, SEC61B, TESPA1, EPB41L5, CDCA7L, RAB23, GMFG, PACC1, TAMALIN, CKS1B, MMD, PTPRO, LIN9, DCBLD2, IER5, SPTBN1, LDLRAD3, WARS1, L3MBTL3, GMPR, TMEM131L, FRMPD4, ABR, SND1, CTSZ, CCDC66, CTNNA3, DOCK1, ADAM19, TTC7B, BCL6, N4BP2L1, DAAM1, CPEB2, ABCG1, PTPDC1, LY86, PAM, ANXA1, COMMD10, TOP3B, IDH3A, SNX7, IGF2BP3, P2RY6, CRHBP, IKZF2, REEP5, PLCG2, RHOB, IMMP2L, LAT2, CPPED1, TOR1B, GCNT2, B4GALT7, RELL1, CD79A, NFKBIA, PHLDB3, PLIN2, VOPP1, DOCK10, OSBPL3, KLF10, DRAM2, TRIB1, DRAM1, ZDHHC14, CACNA2D4, GABBR2, CFAP92, SNTB2, DPP4, ASB1, TNFRSF13C, TNFSF13B, MMP16, FAM13A, TCTN2, PECAM1, RALA, TMC8, GALNT7, MYO1G, WHRN, ZNF652, SYPL1, GRN, GGCT, SERINC3, ATP13A1, SGK1, CAMK1D, MYO9A, TYROBP, PLCD1, FASTKD2, ARAP3, PLEKHA1, PKP4, BAG2, RHOC, ORC4, MKNK1, ENTREP1, PPM1M, S100A10, ST3GAL1, F5, RBPMS, USP18, ACP5, MICU3, RAB3C, MBNL3, STT3A, APIP, STOM, GADD45A, TLCD4, ERI1, USP28, NCAPG2, CEP192, WDFY4, CAND2, BCR, CD1D, ITK, HM13, ACTG1, SELENOW, SPON2, ANKRD28, RFESD, LCP2, HFM1, TMEM233, AHI1, FUNDC1, ORMDL1, MSRB2, CST3, TMEM156, VASH2, TUBA1A, SRPRA, HSP90B1, U2AF1L4, SESN2, LGALS8, MED17, SAMD12, HMCES, TRAM1, NCLN, SDC1, PLA2G12A, PLCXD2, AFF2, ATF5, SLAIN1, LPCAT1, SLC6A6, SPTAN1, TLR2, NUMB, P2RX5, KATNAL1, DOP1B, CHCHD5, BEND7, SRP54, QTMAN, GDPD5, B3GNT2, ISOC1, PHLPP2, EFHD2, EBI3, ERO1B, RIN3, ITGB2, MAP4K3, AGAP1, FAM167A, PIK3R6, GM2A, NOTCH2, ABCA6, XG, ANGPTL1, RYBP, TBC1D9, C19orf38, SPCS1, TMEM273, KIF13B, NUDT16L1, TDRD1, AP3M2, FBXO48, CTSK, PDE4B, ARL8A, ADA2, ZC3H12D, GSTO1, SERPINB8, TGFBI, ACVRL1, EHD4, UBA6, SYTL1, EIF2AK2, FOXO1, SNX22, VPS8, RPN2, RAB14, TMEM238, MAML3, PNP, WASF3, IFNAR1, VPREB1, ANXA4, DUSP10, NALF2, DIP2C, TRAK1, B4GALT6, USP6NL, FOSB, ABL2, PTCRA, NXN, RRP8, USO1, CEP112, SEC24D, PTK2B, TLR7, CSGALNACT2, ABHD12, TMEM132A, ADAMTS14, LMBRD2, CALM3, PBX3, PHLDA2, DBNDD2, EVL, MLH3, GNPDA1, CCDC171, SSX2IP, RXRA, IGSF6, PRKAG2, ABCB10, TBC1D8, GK5, SLC23A2, ZCCHC24, CNNM4, SORBS3, DOCK4, JAML, FGD2, GCSAM, LDLRAD4, DNMBP, CIITA, TMEM86A, CCDC181, EPSTI1, MICALL1, SFXN3, TCF7L2, IL21R, CLIC4, RNF121, PPT2, GAB1, MROH1, EIF4E3, EPHA4, SEMA4F, MFSD6, DST, EXO5, RAD17, DRC7, STK39, METTL21A, SKI, SLC33A1, DPYS, CD207, SLC25A38, SEC24A, PXDN, AFF3, PLCB4, PRIMPOL, CCDC68, CD80, PNPO, STIMATE, PDLIM7, DAPK1, THYN1, CXCR4, ABCA9, WDR59, KHDC4, MTHFD1L, ZNF148, CD22, CHST11, DAPK2, FNDC3B, IMPA2, UFL1, ZMYM1, ECE1, PADI2, CFAP20DC, ATG9A, SPECC1, LY6E, PTGER4, GNAI1, FADS3, NLRC5, C1orf53, ZC3H12C, SLC39A14, GPR137B, CACNB4, PTPN22, BNC2, RAB7B, PPFIA2, NCS1, CDC42EP2, MFAP2, AMMECR1, TASL, MARCKS, ATP6V1C1, TMEM223, RPN1, RAB11A, PLEKHG3, TBXAS1, VPS26B, SLC7A5, LOXL3, MED7, CALHM6, MXD3, COL19A1, NCR1, CTTNBP2, TLR3, LZTS1, DYRK1B, SERPINB1, ALDH18A1, ATXN1, TSPAN33, KIT, SLC1A5, CDH2, PLPP1, MCUB, SMAD3, NEGR1, DYNC1I1, UNC13B, TLE5, FZD5, SDC2, C5AR1, LIN37, GNG12, APC2, CLEC1B, XXYLT1, URB1, SYK, TRAPPC14, NAALADL1, PRKD2, NLN, YPEL2, ABCA7, SEMA4D, ANXA6, CD200, DERL3, LGALS3BP, MCPH1, SEMA6B, NLRP3, C3, SLC23A1, TP53I11, FOXO3, UBE2J1, CREB5, PRKCQ, NPC1, TMEM53, ORMDL3, SOAT1, PKD1, TRERF1, ITGB7, BRMS1L, MFSD12, TMEM40, SPOCK2, RASA2, APMAP, F2R, ROR2, PLA2G4A, CREB3L1, MIMS2, CACFD1, DIS3L, TEX30, ANGPT2, PLAUR, BACH2, ST7, TPMT, BAIAP2, SEC31A, IL7R, OGFRL1, NXF1, NOVA1, KLF2, RCSD1, NFXL1, ADAP2, RRAD, HMGB2, PSTPIP1, NDFIP1, ROBO2, CERS6, LMO2, BIRC3, FUT8, FAM185A, CCDC57, CLIC5, NPR3, CHI3L1, MMP25, FRMD4B, CARNMT1, LMNA, ADGRG5, NRBP2, MBP, JDP2, IPO4, ADRB2, TMEM39A, B3GALNT1, CRYBG1, TG, UST, DOCK5, CTTNBP2NL, MPP7, AQP3, PTH1R, SLC30A7, NRXN1, SESTD1, GALNT2, BLK, SNX18, BAIAP2L1, KIF7, SLC37A2, CCDC85A, RPS6KA2, ATF3, TENT5C, SAV1, TIAM1, RAC3, ST6GALNAC4, PRKDC, GABBR1, PTPN1, TMED2, CD40, LAMP1, GORASP1, BAG3, TUBA4A, LYZ, CCDC117, PHF2, FER, TSPAN12, ACER3, TCF3, IFTAP, PANK3, ZNF667, MYOF, TMEM59, UBASH3B, POU2F2, NADSYN1, FPGS, PRXL2A, NRROS, DCP1B, PPP1R14A, SLC38A5, FSD1L, S100A4, RNH1, ARHGAP18, AOAH, GPX1, LPXN, COL27A1, ADORA3, PLEKHA5, NIBAN3, IGSF8, HYCC1, ECM1, SAP30BP, GAL3ST4, MPEG1, ARRB1, ITGA5, RSRP1, CHD9, TUBB6, TMEM214, SPATS2L, MYO1F, PRIM2, SNX21, LRIG1, MGAT5, CD84, INTS1, LAMP2, CYFIP1, SAMHD1, SLC44A2, SLC39A7, FCER1A, IFI44L, NEDD9, PTPRK, CTNND1, FDFT1, TMEM131, SNX30, NR3C2, CSF2RB, ATP13A2, ARHGAP27, ADAMTSL4, TFEB, FRMD4A, ST3GAL6, FLOT2, SAMD5, TET1, ATP8B4, PTPRE, VSIG10, PLXNA4, DNASE1L1, QSOX1, PCCB, SIRAL2, PYGB, GLCE, COBLL1, TMED3, IRF8, MYB, MTERF2, NSMAF, MYBPC2, NPTXR, TNS3, ACTN1, EEF2K, RAB11FIP4, TMEM209, ZNRF1, CFP, PPP2R3A, DTX4, RP2, MTSS2, ATP9A, PSAP, RHPN2, FCRLA, ZNF704, COL18A1, SEC61A1, PHC2, CRIM1, MAPKAPK2, BATF3, ZMYM2, FADS2, CEBPB, BCL2, SHMT2, GALNT3, USP24, ALCAM, USP22, RBMS3, TSPAN3, SLC25A40, B4GALT4, STAM, IQSEC1, CCDC186, THBD, SNX29, NIPAL1, BNIP1, CHST15, LRRN2, CMKLR1, NPLOC4, ZBTB16, ASNS, PODXL2, MYO10, PTPRJ, ADGRG3, POLD1, ZSWIM7, COQ2, MOV10, METTL26, SEC63, FGF11, RAB30, SGK3, CLIC2, SORBS1, PALD1, SNX3, CERT1, HTT, PALS2, EXOC6B, SRPRB, NCF4, MRPS6, GAS7, PPP1R12C, RHEB, MVB12B, SULF2, PHACTR4, INTS2, CFB, ST6GAL1, TRIM24, GRAP2, ARSB, NEIL2, GUCY1A1, IMPDH1, RNF220, TTC21B, SLC50A1, STMN1, DUSP12, CDIP1, SCML2, HDAC7, IPCEF1, SERINC5, SSR3, AKT3, RCAN3, ZBED2, PDE8B, CD5, NRIP1, RFC2, GPR31, DENND4A, CAPN2, NCOA7, ADGRG1, ARHGAP22, JUNB, OSBPL10, PYCARD, CDV3, CDR2, VASP, S100A6, VEGFB, HS6ST1, CRTAP, ENTPD4, CPNE3, TMEM120B, HECTD2, PDXP, PHACTR2, GNAZ, GBF1, CPNE4, LZTFL1, GALNTL5, ODC1, ARHGAP9, HDAC3, CDA, STK3, SLC1A4, GPR68, SULF1, CSRNP1, FAS, RNF24, TNRC6C, ANKRD29, GAB2, JAK2, PKIG, HLA-DRA, EMG1, GLI3, CACNA2D1, CDK14, GCNT1, PAQR5, EGFL8, GLUD1, ZBTB7C, NINJ1, TTYH1, HIPK3, RAB3IL1, PHTF1, LTBP1, DENND5B, NAV3, RGS19, EHD1, SIPA1L3, RNF144B, AREG, SHQ1, NRP1, TRAF1, ZNF16, ABHD11, ODF2, TMEM42, SLAMF6, TMTC2, SHFL, RNF157, AGTPBP1, ATP6V0A2, CD86, KLHL21, DNASE1L3, EDEM2, PPFIA4, PHLPP1, CTSD, FMNL3, COX6A2, SLAMF9, KCNAB2, OPHN1, DGKD, GPR155, DNAJB9, B3GLCT, DTX1, DENND11, HNRNPLL, PRKN, RUVBL1, SLC25A17, LGALS1, PLEKHO2, NFKB1, ARHGEF3, SKAP1, RMND5A, CAMK4, MAN1C1, CD300C, HIP1R, CCND1, GNPTAB, MZB1, DAGLB, RAB22A, RALGPS1, VCL, TRIM44, ST18, SLC7A11, SLC31A1, SELENON, MED8, AAGAB, MOB3B, GRK4, PAG1, RECQL5, ARPIN, VSTM1, MGLL, NIBAN1, SORBS2, ARHGEF10L, WDFY3, PIK3R5, NPM3, MAML2, DACH1, CEBPA, DUSP5, GREB1L, ELL, RPS6KA5, EPB41L2, TRIM34, ARHGAP26, ITPRIPL1, S100Z, NHSL1, SLC44A1, SLC7A7, OAF, PRR5, EPHX2, BSPRY, KLF4, NIPSNAP3B, SNX20, PITPNM1, RNF152, CYTH4, ST8SIA1, TNFAIP8, B4GALT1, SH2D4B, MSH6, HELLS, TNFRSF11A, FBXL17, MCU, SNTB1, FGFR1, FAR2, PITPNC1, GFRA2, DPP10, ZEB1, RND2, PLXNB1, KCNK5, SLC9B2, PCNX1, TNFSF8, NDRG4, SNX9, SPI1, RAPGEF1, MS4A2, ITPR1, PI4K2A, ZMYND11, TEC, KDM2A, MAPK10, PRAM1, PHEX, SQOR, XBP1, ACOT7, AQP11, IRAK3, MAP3K9, ITGB5, MARS1, TMEM150B, EIF2AK3, SLC35D4, ENHO, NR4A1, TM6SF1, PLIN3, ITGAM, SUSD3, MCFD2, BTBD3, SLC29A1, MCCC1, EDEM3, PLXNB2, TBC1D10C, PTPRCAP, SELENOI, GPD1L, MFNG, AHRR, HMGA1, KIAA1217, TGFBR3, ZW10, ATP13A3, HMOX2, BRI3BP, ITCH, APBB1IP, DNPH1, ABLIM1, SCARB2, GLO1, PLAAT3, SINHCAF, PPM1J, SPINT2, GRAMD1B, PDE4D, GABARAPL2, SLA2, BTAF1, RAB33B, CDON, TTPAL, GNAT3, IFNAR2, MN1, ATP5MC1, PASK, CDC42EP4, NTN1, EFL1, EPC2, CYRIA, TGFBR2, HAVCR2, IL13RA1, DHRS7, SHC3, SPATS2, SLCO4C1, PDE4A, CXorf38, RGCC, EPAS1, NCF1, PARD3B, LY9, COMMD3, SAMTOR, ADAMTS2, EXPH5, COXFA4, CD164L2, TTC28, TMEM144, FNDC3A, ARL11, ZNF366, CXXC5, DGKG, LDAH, TMEM109, AHCY, ITM2C, ICAM1, SSR1, KLF6, RASA1, ANKRD46, MCF2L2, OXR1, ST3GAL5, PLB1, PLXDC2, SFMBT1, NIF3L1, CECR2, TGFB1, NCEH1, PITPNA, NOD1, MBD5, JMY, PALB2, TMPO, MGST3, SLC16A10, CD83, ITGA1, RNF150, PKM, ZMYM5, SPRED1, ARPP21, OLFML2B, PACSIN1, DACT1, ALAD, IGF1R, CNR2, SELL, RUNX3, PLD1, BID, TNFRSF1A, UNC5C, ESYT3, STEAP3, C2orf72, SEZ6L2, EYA1, TLR9, SLCO3A1, SLC12A6, GPSM2, IFNGR1, RABGAP1L, SMAD7, TNNI2, FRMPD1, TVP23A, DDR2, STK24, PLXND1, PARVG, SPC24, XCL1, STX3, CD63, DNTT, INSR, ADGRA3, TMEM35B, PGAP6, IRAK2, DNAJC22, AMPD3, ATP6V0A1, ILDR2, P2RY12, DIPK2A, ABCA13, SERHL2, KIAA0930, SLC16A3, AGR2, RBBP8, VAT1, PLEKHA7, ALOX5AP, SEMA4B, HS3ST1, MNDA, CYTH3, HELQ, CEP164, FASN, LMAN1, ABTB1, BEX4, HIP1, SEC61G, ZNF800, CEP43, TAF5L, GAP43, AHR, A4GALT, TP53I13, CLCN6, SAMD9, TSPAN13, TBC1D9B, PNRC1, DYRK2, POLD4, ACSS3, CD302, MLXIP, SLC37A3, SNX16, PRR5L, C5, ZYX, PLGRKT, PRDX5, SAMSN1, PLVAP, RUBCNL, ORAI1, SIT1, ITSN1, SH3RF3, PXN, FAM174A, TPM2, CD2AP, PIK3AP1, RCVRN, TCF12, SCAMP3, KCNQ5, SETBP1, ZFPM2, ARRDC3, RHOD, S100A11, SLC15A4, RASGRP1, ETS1, ST6GALNAC3, CD9, IL27RA, PLEK, PALM2AKAP2, ARNT, NCF2, BCL2A1, TPST1, FMNL2, PARVB, CD226, FCHO2, DYNLL2, TLR4, BTG1, LFNG, EEIG1, RAP1GAP2, SYNRG, ITSN2, F11R, CYP2S1, SPCS2, GRK5, HPS4, GLIPR2, NFATC1, LRRC1, ZHX2, CLNK, SRPK2, PPM1F, MBOAT1, PKP2, SMCHD1, ZFP30, OXCT1, PER1, AKR1D1, DNAI7, GSC, TNF, VGLL4, ATL1, TNS1, GPRC5C, PTGR1, LRP12, TMEM268, KLHL32, STX7, LPGAT1, TMCC3, CRYBG3, NRP2, ADAM28, RAB32, NAPB, GNA14, LIPA, CCDC170, DCLRE1C, TRAM2, PPEF2, KLF11, SLC4A4, RBPJ, ABCC3, MYO1E, ABCA1, YBX3, PRDX6, ATP8A1, PPFIBP2, KIAA1958, CYFIP2, RHOQ, PIP4K2A, LRP8, TNFRSF21, MSN, LTB, STX2, PDE7A, TNFRSF1B, GOT2, OXLD1, CD38, GAS2, BCAR3, MDFIC, FHL1, GPR35, ZDHHC9, CENPP, IL10RB, PPIF, ANKRD37, SVIL, PDCD4, MTA3, PSTPIP2, RFFL, ITGA6, SEMA5A, BEX1, SYTL3, DEPDC7, USP46, RHOH, GCA, CALM2, ERLEC1, NCAPH, ZNF831, GSAP, PSMB9, KIAA0040, SPCS3, TYMS, CBFA2T2, MIGA1, RASAL2, STON2, CCNG2, INSYN2A, ARID3B, PYCR1, CUBN, FGR, C1orf54, RASGRP4, EXT1, HYOU1, MGP, ERP29, DNAJC13, SLC2A6, TEX14, ZFYVE26, HLA-DOB, BAZ2A, TTYH2, PAGR1, PTCH1, RUNX2, RANGAP1, TAP1, EML2, PBX4, FLVCR1, ZBTB46, MTFR1, GAS2L1, RHBDF2, DUSP7, NFAM1, KLF12, LRRC18, JUP, BHLHA15, MAFF, TMEM80, PRRG4, OTULINL, OSBPL5, PTPRF, NAPSA, RGS10, CPT1A, OPTN, CEBPD, MANF, PTPRA, KIF13A, PLA2G7, HTR4, LRRFIP2, UNC93B1, TTLL7, MAGI2, GKAP1, FABP5, FAM43A, IL2RG, PIK3CG, MBOAT2, HMGCS1, GRAMD2B, CD34, RELT, NDRG1, BLNK, RCC1, NOCT, FLNB, PRKCE, NFIL3, SFMBT2, CD244, HIPK2, FIG4, KANK2, MYO5A, RORA, AKAP6, SSH2, FHIT, GPR34, RNLS, PHC1, ADAM8, UPK3A, IFI30, C8orf34, ADCY6, SLC6A9, SPDYC, SUFU, CADM1, KLHL13, ENAH, UTRN, LMTK2, ISCU, CST7, CTSS, ITGAV, FOS, CAMKK2, BTD, DENND1B, SCAPER, EFNA2, GUCY1B1, MGAT1, XCR1, GPR174, CD4, RRBP1, GRB10, CASS4, DPY19L3, RETREG1, LPIN1, FCHSD2, KCTD9, MEIS1, XPO4, TAX1BP3, DNTTIP1, POLR3B, ME1, TMEM44, MB21D2, RALGPS2, IL17RA, LPCAT2, CSAD, TMCO4, TEX9, STK38, XKRX, PUS7, MACROD2, CACNA1D, ATRNL1, NR4A2, CD74, TMPPE, FKBP11, DPYSL2, DSE, CLEC2B, ERG28, STX6, C9orf78, LPAR6, GXYLT2, SLC22A15, H2BC5, PRKG1, FYN, MYO18A, RNF125, CARM1, HDAC9, VARS2, ADGB, CBX4, SLC9A9, TIFAB, STAMBPL1, SLC46A3, CHSY1, GLB1, DDIAS, MX1, GHDC, NQO2, TXNIP, TCEA3, EPHB4, SLC7A1, LY75, JAZF1, SMS, PPA1, ANGEL1, SEPTIN11, B3GNT3, ARHGAP10, RASGRP2, SYNGR2, ADAR, SGSM3, DDHD2, CLEC12A, GPR157, TBXA2R, NCKAP5, FAM241A, CORO7, FNBP1L, NEBL, CACNA1A, SRI, PELI1, NCOA1, CXCR3, PAK1, E2F2, P2RY14, C19orf25, SLAMF7, SLC8A1, DIPK1A, EPS8, MRPL30, PDRG1, ATOSA, CRELD2, AIG1, ZDHHC21, SCIMP, GOLM1, SELENBP1, XIRP2, MAPRE2, UBALD2, LDLR, FAM43B, VASH1, TSTD1, DEPTOR, IL6ST, PLEKHA8, RASA3, CD8B, RAB4A, ELOVL6, SLC39A8, SEPTIN5, RGS2, NIBAN2, LHPP, CD93, KCP, PLA2R1, MRTFB, NOTCH3, SDF2L1, GAPT, PLEKHO1, KLHL8, DAGLA, C2, RAMP1, CCDC28B, ASAP2, SHTN1, SNX24, DCUN1D5, ALG5, IFIH1, SPMIP11, TMEM65, ARL4A, DDX52, TMOD1, RASAL1, ITPRID2, IGF2R, PCED1B, IRF7, NKG7, CPED1, SLC2A13, SIDT2, DARS2, CSF1R, CLEC7A, CAVIN3, CHPT1, B4GALT5, SLAMF8, ATP2B1, CDKN1A, TOR3A, PTAFR, ANXA2, VIM, NDRG2, SMARCA4, CNP, EHF, SLC6A12, CHD7, OSGEPL1
Column: Table3.xlsx-Supp_Fig_7D_DEA_pig_DC_clusters-Unnamed_6

Genes (752): PRKG1, TSPAN12, ARID3B, IPO4, PPP1R12C, ELMO2, TNRC6C, SPOCK2, AREG, EXT1, MN1, MB21D2, CD200, TPD52, HIP1, SERPINB9, UPF3B, DAPK1, ATP1B1, CRHBP, ATP2B1, PASK, VAT1, SLC16A10, TSPAN14, MBOAT2, AGR2, WLS, RNF125, FAM117A, ADAM28, CADM1, OLFML2B, CTBP2, PECAM1, SELL, DERL3, GHDC, ZC3H12C, SLCO4C1, CYSLTR2, NPR3, RAMP2, DPF3, SLC7A7, PIK3C2B, KANK2, RASGRP2, UNC5C, SLC44A1, ANKZF1, RAB23, LDLR, LRRC1, TRPC1, PTPRK, LDLRAD3, PRKCB, SAMHD1, GALNTL5, SPATA1, BCL11A, PPT2, PSTPIP1, TOP3B, DYNLL2, MDFIC, SLC39A8, ABCA6, CXXC5, MYO5A, PAM, BID, RNF152, GRN, SHC3, CDKN1A, TCF3, LMBRD2, FRMPD4, NTN1, ACP5, MARCKS, ARHGAP15, GPRC5C, FRYL, LAMP2, CHD7, TNS3, FLT1, SYNE2, ADCY6, GNAT3, CSF1R, CDK14, ADGRG3, VSIG10, PAG1, ITK, CCDC68, SGK1, PRXL2A, FOXO1, CD83, CD164L2, LRMDA, KCTD16, UST, BCL2, KSR1, CXCR4, RASA3, PLVAP, GALNT3, SMARCA4, TGFBR2, NFIL3, CASS4, SMARCAD1, RFTN1, TTC9, CD5, CEBPB, H2BC5, CEP68, PIK3CD, SCAI, PPP2R3A, SGSM3, MAP3K4, CHPT1, SUSD3, ZNF358, AMPD3, C5AR1, PRAM1, WDFY3, TMEM231, CTSS, NFATC2, TENT5C, GALNT7, RPS6KA2, PTGER4, ATP2B4, SETBP1, HACD4, DENND4A, DBNDD2, ACVRL1, LY6E, FKBP11, SCARB2, MME, MCF2L, HDAC2, PSTPIP2, TP53I11, DNMBP, AHI1, C1orf54, ASB1, ORAI1, ARHGAP18, MTURN, AHRR, MGAM, ZEB1, TLR2, ZFPM2, ABHD17C, TMEM80, UBE2O, IL17RA, CPNE4, DGKG, MCOLN2, CLSTN1, JDP2, GAPT, NLN, SPTBN1, ROBO2, NOTCH3, TBC1D8, GAB1, CD207, ENHO, MGLL, S100A11, SLC49A4, IQGAP2, CYTH4, BCAR3, NOVA1, CTTNBP2NL, CLEC1B, INSR, DNAI7, TMEM233, SLC25A38, HLA-DOB, PLXNB2, GKAP1, ATP13A1, FDFT1, EGFL8, LZTFL1, FADS3, MBP, BANK1, GPR155, NFAM1, MAN1C1, SPMIP11, CTSD, PLEKHA5, MYBPC2, SREBF1, TEX30, ITGAV, NOD1, SYTL3, MAFF, GM2A, FGR, PODXL2, SMAD3, CHST11, ZMYM2, IL6ST, CYB561A3, FAS, F5, LINGO1, MMP25, SULF2, SNTB2, UBASH3B, CNR2, GALNT1, CACNA1D, CREB3L1, SLAMF6, ATP8A1, CLEC12A, DNPH1, SLC9B1, DOCK10, PPFIBP2, SORBS2, DLST, EPHX2, SELENON, GMPR, TBC1D2B, PICALM, CD1D, CD79A, BLNK, DIP2C, KLHL13, ADA2, SLAMF7, NDRG1, NIPAL1, RAB32, ITGAM, STON2, RASGEF1B, PLEKHG5, RHPN2, HECTD2, WBP1L, PLXNA4, TGFBR3, NHSL1, USP18, TPMT, GPSM2, SVIL, TRAF4, PDE7A, HTR4, ZMYND11, LPIN1, NCKAP5, NOTCH2, LMO2, SEMA5A, SPECC1, CCDC66, AFF2, FZD5, PRIM2, OSBPL3, PPM1J, BCL6, TMTC2, NUMB, TMEM132A, MAGI2, CRYZ, MYO1E, RNF144B, DST, DOCK5, ACSL6, FGD2, PRKAG2, CD80, HMCES, DENND11, BCL2L11, KIT, TRIM34, MZB1, ARL8A, PAQR5, L3MBTL3, SLAMF9, AAGAB, SHTN1, GAB2, DRC7, MGAT5, ABCA1, MXD3, CHD9, SPATA6, CSAD, TPST1, TPM1, S100Z, PPIF, CAMK2D, KLF12, SIT1, ADGRG5, SERINC5, MTA3, KIF13A, TMC1, SLC39A14, DEPDC5, CCDC85A, SEMA4B, PRKN, SAMSN1, AQP3, ABCC1, CALCRL, FHIT, CLIC5, ANPEP, MCCC1, DUSP5, FER, SDC2, KLHL8, DDHD1, NPLOC4, ABCA9, GREB1L, ST3GAL5, TMEM273, TSPAN13, ARHGEF3, XCR1, SGK3, MAP2K4, ASAP2, POLD1, TRAK1, IQSEC1, TLE5, EEF2K, ATXN1, ZBTB7C, MBNL3, FLNB, ATRNL1, ABLIM1, H6PD, PLXDC2, CSGALNACT2, KCNQ5, AFF3, PTPN1, CPED1, CREB5, FCER1A, NCF1, VPREB1, SPON2, SAMD5, PRKCQ, CEP43, PPP3CA, DHRS11, EPHA4, SOD1, PCCB, PIR, SLC2A13, ST3GAL6, RAP1GAP2, PKIB, JUP, PLA2G7, PLAUR, TESPA1, SPATS2L, PIK3CB, XXYLT1, ZNF831, ADAMTS12, STOM, SLC38A1, TSPAN3, NXN, FNDC3B, PDE8B, KIF7, CAT, MYEF2, CDH2, CLEC2B, SSX2IP, ZDHHC13, FRMD4B, KLF7, HTR7, MGAT1, ARSB, TCF4, CYSLTR1, SLC23A2, EFNA2, CNP, MSH6, PEAR1, PPP3CC, CYFIP2, SPC24, AGGF1, ADCY9, STEAP3, PCDHGA4, CEP192, RELL1, DNASE1L1, ACSS3, SLA2, LMNA, MEIKIN, DACH1, IRF8, SNTB1, SLC9A1, RAB11FIP4, PTPRO, RABGAP1L, PYGB, ANTXR2, COQ2, CCND1, DYNC1I1, PHLPP2, TMCC3, UHRF1, MACROD2, RCSD1, SCML2, EPHB4, APC2, CLIC2, SLC12A9, KIAA1217, FNBP1L, NEIL2, SLC8A1, DDIAS, FMNL2, SORBS1, MICU3, DAPK2, IRAK2, SORBS3, PKP4, GUCY1A1, GPR157, HDAC9, ARRB1, KIF1B, SKAP1, NIBAN2, SFMBT2, CORO7, PTPN7, SASH1, RAB3C, LYZ, DOCK1, NRP1, ITGAE, RPRD1A, TEC, FAM43A, SLC24A4, SPIB, GSAP, C19orf25, SERPINB10, LGALS3, SLC50A1, PEAK1, CYBB, ADAM8, CTNND1, NDRG4, ADAMTS2, NPTXR, CAVIN3, SAMD9, XIRP2, ITGB5, SLC1A4, BEND7, TLR3, MRTFB, GUCY1B1, DCBLD2, TBXAS1, CCDC149, CEP112, MFSD6, SMC6, PDE4D, TNFRSF11A, SULF1, CDR2, GCA, A4GALT, FYB1, MYCBP2, ACER3, ID2, ADRB2, TMEM42, RFFL, CSF2RB, PPM1F, ITGA6, MAPK10, GPR174, DEPTOR, ARHGAP26, TBC1D1, NFKB1, ADAP2, CYP2S1, MYO1F, RAMP1, NR4A1, FRMD4A, ADGB, TCEA3, PDE7B, LMTK2, OSBPL1A, PLD1, ITSN1, GPR34, GOLM1, ITGB3, IER5, EPB41L2, HERC6, ADGRG1, ST6GAL1, PLA2R1, SBF2, PADI2, F2R, AMMECR1, ARHGAP12, DSE, NOCT, NFATC1, ARHGAP27, ADAM19, PIK3R6, OSBPL10, OPTN, ARHGAP24, MMP16, MDN1, RASGRP1, FBXL17, RGS10, CREB3L2, WWOX, GPD1L, RPS6KA5, TCF7L2, ALCAM, GRK4, HELLS, SLC11A1, DTX4, GALNT2, IKZF2, RALGPS2, SEPTIN1, ECE1, CCDC186, FAM13A, CDA, TLR4, TNFSF8, MAML2, LRRK1, DNAAF9, PLB1, ZBTB46, GIPR, TTLL7, PIK3AP1, ABCB10, CMKLR1, EIF4E3, QSOX1, LRP8, RGS2, DOP1B, PTPRE, CPQ, HAVCR2, ST6GALNAC4, GBP1, SNX24, APBB1IP, SLCO3A1, ENTREP1, RAB3IL1, SNX18, LTBP1, CCDC50, KLF4, SSR1, ARHGEF10L, ACTN1, SLAIN1, JAK2, CD22, BCAT1, TUBB6, ZBTB16, HDLBP, ABCC3, CACNA2D4, NCOA7, TLR7, CRIM1, TVP23A, CD300LB, CDC42BPA, RBPJ, COBLL1, EPSTI1, UGCG, TBC1D4, APP, MAP4K3, SLC9B2, FSD1L, SPATS2, ALOX5AP, RUNX2, ATP8B4, PARVB, MTERF2, NAPSA, UNC13B, VCL, GAP43, THBD, LPGAT1, SNX9, GGCT, ALDH2, CHI3L1, SKI, TMEM131L, TNS1, DEPDC7, CD247, SRPK2, CERS6, CDC42EP2, P2RY14, GADD45A, COL18A1, TNNI2, PAK1, CYRIA, SUSD1, RORA, KIF13B, ZCCHC24, PDK1, SOAT1, ATP13A2, GABBR2, MOV10, KCNAB2, GLI3, COL13A1, TNFRSF13C, CEBPD, HMOX2, ITGA1, TM6SF1, ATL1, EPS8, SERHL2, SNX21, NCF4, GABARAPL2, STAMBPL1, OTULINL, ISCA1, SNX4, EXTL3, ITGAL, RHBDF2, PTPN22, SIDT2, P2RX5, AFF1, EHD1, DNTTIP1, MPEG1, ANGPTL1, LIN37, DPP4, KLF2, ST6GALNAC3, PGM2L1, DENND5B, P2RY12
Column: Table3.xlsx-Supp_Fig_8Aii_DEA_subset_c1_3_4-Unnamed_6

Paper: PMC12606228 (part 13 of 13)
